Paper: PMC10052737
Source: Rummagene, which extracts columns of genes from supplementary tables. Genes are given as human symbols even where the study used another organism, and not in the table's order.

Column: metabolites-13-00448.nxml--KLFs
Caption: involvement in embryonic stem cell differentiation, cell proliferation, cell differentiation, and metabolism to apoptosis (**Table 1**)  Participation of Kruppel-like factors in various biological processesKLF1KLF2KLF3KLF4KLF5KLF6KLF7KLF8KLF9KLF10KLF11KLF12KLF13KLF14KLF15KLF16KLF17KLF18
Genes (18): KLF3 KLF9 KLF12 KLF16 KLF4 KLF15 KLF17 KLF18 KLF13 KLF2 KLF6 KLF7 KLF1 KLF5 KLF14 KLF8 KLF11 KLF10
